Paper: PMC12435477
Gene lists read by software from the paper's tables and supplementary files (Rummagene). Names were converted to human gene symbols, whatever the organism studied; row order is not kept.

Column: ijbsv21p5476s1.pdf-2-Name
Genes (7): ACSL4, CAPG, GPX4, NCOA4, SLC7A11, TFRC, WDR74

Column: ijbsv21p5476s1.pdf-3-Gene_Name
Genes (30): AGL, ANTXR1, ATP1B3, ATP8B1, CAPG, COL14A1, COL1A1, COL1A2, COL3A1, CYP39A1, DBN1, DEPTOR, F13A1, FKBP10, GET1, HMGCS2, INVS, ITGAX, LAMA2, MT-ATP8, PPM1H, RCN3, RNMT, SCARF2, SERPINH1, SLC35A3, TMEM123, UGP2, UGT2B10, UNC79

Column: ijbsv21p5476s1.pdf-4-CTSF
Genes (26): ADH1A, ADH4, ALDH1A2, ALDOB, BHMT, C2orf42, CMBL, DISC1, FBP2, GBA3, GLDC, GSTA1, GSTA2, GSTZ1, GYS2, HSD17B6, MGAT5B, MOCS2, PYGL, RDH16, SLCO1B1, SLCO1B3, TKFC, TUBE1, UGT2B7, XDH

Column: ijbsv21p5476s1.pdf-5-ALDH8A1
Genes (11): AHCYL2, AKR1D1, ALDH1B1, ESRRB, FTCD, HAO2, MSMO1, PCLO, SLC19A3, THNSL2, UROC1
